Paper: PMC3175441
Gene lists read by software from the paper's tables and supplementary files (Rummagene). Names were converted to human gene symbols, whatever the organism studied; row order is not kept.

Column: 1477-5956-9-47-S2.XLS-H_LIT-TOF_139-Unnamed_3
Caption: Mass spectrometry analyses of one microgram of human glomerular protein yielded 5**2**  Additional file 2A total of 332 human glomerular proteins identified by five mass spectrometers  Click here for file
Genes (126): TSPAN9, NES, SPTAN1, GAPDH, RHOB, TPP1, PARVA, CTTN, FN1, HLA-B, ALDH4A1, GNB1, LAMA5, COL6A1, RAB1A, GNAL, ATP5F1B, ALDOA, LAMC1, TUFM, FERMT2, COL4A5, ENPEP, HNRNPU, HBD, NPNT, ITGA1, TINAGL1, AGRN, SPTBN1, HLA-A, VDAC2, PDIA6, CALR, POSTN, CLTC, FLNA, LAMB2, LMNA, ACTA1, CTSD, ITGB1, EHD3, HNRNPA1, CD81, C3, MYH9, PRDX3, APCS, LTF, ENO1, HNRNPD, PODXL, TLN1, ACAA2, COL18A1, HSPD1, VTN, PLEC, MSN, MME, VIM, ACAT1, RPLP0, BST2, COL4A1, CANX, ACTN4, LGALS1, TNS1, HSPA8, C9, AQP1, GSN, C4A, HBB, ACTB, TGFBI, MYL6B, RRAS2, ACTR3B, SLC25A5, HSPG2, HADHB, CAPZA1, COL4A4, H2BC21, HNRNPA2B1, HSPA5, VCL, COL6A2, CLU, FBN1, YWHAZ, CA1, HSPA9, VDAC1, P4HB, PRDX1, PHB2, ALB, ATP5F1A, HSP90AA1, ATP1A1, STOM, TUBB4B, COL6A3, HSPB1, ACTR3, ANXA2, ARHGDIB, LGALS3BP, COL4A2, VAMP3, ACTN1, BCAM, MYO1C, GATM, NID1, MACROH2A1, HSP90B1, PDLIM2, TUBA1C, LDHAL6A, H1-2, NDRG1

Column: 1477-5956-9-47-S2.XLS-T_LIT-Orbitrap_185-Unnamed_3
Genes (173): LDHA, AQP1, TNC, CD81, VDAC1, MSN, APCS, STOM, ACTA1, APOA1, MME, CLTC, EZR, PRDX6, PGK1, LIMS1, ATP5F1D, DHX15, ATP5F1B, CTSZ, TPP1, MYL6B, SLC25A5, CA1, VWA1, TNS3, CANX, MPO, HSP90AA1, ITGA3, RAB10, ILK, BCAM, CDC42, VAMP3, PTBP1, ITGB1, HNRNPH1, CD59, PDIA3, SPTBN1, ANXA1, TLN1, HBD, ELANE, MDH2, UBA1, PSME2, EMCN, DPP4, HNRNPU, SDF2L1, NPHS2, AGRN, COL6A1, EHD3, PRDX3, LAMA5, H1-2, HSPA8, LMNB2, LCP1, REEP5, SOD1, TJP1, GDI1, PLP2, IDH2, ACTN4, TUBA1C, C4BPA, HSPG2, ATP1A1, COL18A1, RAC2, DYNC1H1, FBN1, GAPDH, RHOC, CTSD, H2BC21, VIM, PARVA, HNRNPA2B1, HSP90AB1, GSN, C4B, ANXA5, ECHS1, COL4A4, FLNA, NPNT, NES, CAPZB, VCL, SPTAN1, HNRNPD, COL4A2, CLDN5, FN1, LMNA, ACTR2, HNRNPM, ARHGDIB, HSPB1, NID1, PRDX1, SERPINH1, RAP1B, CALR, ACTB, SEPTIN11, C9, HSP90B1, SDHA, MYO1C, LGALS1, HADHB, HSPA5, ATP5F1A, GATM, P4HB, ACAT1, HIBCH, ATP5MF, APOE, ARPC1B, IQGAP2, GNB2, CRYZ, EEF1A1, HBB, TINAGL1, ACTN1, GLUD1, CSRP1, COL4A5, ALB, HADHA, VTN, GOT2, ENPEP, HBG1, PHB2, COL6A3, LAMB2, LGALS3BP, RRAS, ITGA1, FSCN1, ACADSB, YWHAZ, COL6A2, NUCLEOLIN, SLC25A6, ALDOA, FERMT2, COL4A3, MYH9, ANXA2, ALDH6A1, LAMC1, LTF, HLA-A, PTPRO, SLC25A3, TUBB4B, HSPD1, CKAP4, PDLIM2, COL4A1, PLEC, FLOT2

Column: 1477-5956-9-47-S2.XLS-A_Q-TOF_94-Unnamed_3
Genes (86): HSPG2, APCS, ATP5F1B, TINAGL1, TTLL3, ANXA2, TUFM, HSPA5, NID1, RSU1, SPTAN1, SLCO2A1, MAL2, GNAL, ITGA1, PDLIM5, LAMB2, C4B, HBB, PLEC, AMBP, COL4A3, H2BC13, CA1, ATP5F1A, HBD, H1-2, CYB5R3, HSPA8, BCAM, CLTC, TUBB4B, COL6A2, HSP90AA1, APOE, LAMC1, MYL6B, COL6A1, PRDX2, PODXL, XRCC6, PDLIM2, C9, ALB, PFN1, ITGA3, COL4A1, FGG, ACTN4, LMNA, GATM, PGK1, EEF1A2, COL4A4, GAPDH, COL4A2, GOT2, MME, ILK, SLC25A5, LGALS3BP, VDAC2, LAMA5, TTR, ITGB1, VTN, ACTA1, MYH9, TMEM109, VCL, CTSD, RAB1A, ACTB, HSP90AB1, FLNA, EZR, RAP1B, FBN1, VIM, GSN, COL18A1, AGRN, COL6A3, FN1, TLN1, HSPD1

Column: 1477-5956-9-47-S2.XLS-G_LIT_255-Unnamed_3
Genes (237): GATM, TUFM, HSPG2, TJP1, ITGB1, LTF, MPO, NES, ECHS1, COL4A4, HSP90AA1, YWHAB, COL4A2, HADHA, EEF1A2, CRB2, ALB, ARHGDIB, HNRNPA2B1, MME, AP2A1, PDIA3, MSN, RSU1, HSPA8, RAB2A, APOE, COL6A1, ATP5F1B, RAB11B, ACAA2, ACTN4, GNAI2, CFL2, H2BC21, APCS, LGALS1, C4A, H1-2, AHNAK, GSN, MYO1C, LDHA, YWHAZ, TUBB, PSMA6, IQGAP1, VAMP3, MYH10, CAPZA2, MDH2, ITGA1, C8B, CD59, ACTN1, LAMA2, PRDX2, DPP4, RAP1B, VCP, AQP1, COL6A2, TPP1, GRHPR, LPA, TUBA1B, TALDO1, PCYOX1, RAB7A, TMEM109, VTN, PCK2, PFN1, LMNB2, FLOT1, HBD, PTBP1, ALDH6A1, PDLIM2, SDF2L1, NID2, CTSD, VAPA, LAMP1, EZR, HSPA5, ALDOA, NID1, PPIA, PKM, HLA-DRA, ANXA5, CA1, POSTN, FLNA, EVA1B, S100A9, HIBADH, YWHAQ, ATP5F1A, SLC25A5, TMOD2, ILK, ALDH4A1, RPL18, ATP5MG, LAMA5, VCL, NPNT, TGFBI, C8G, HSD17B10, HNRNPR, TNC, TUBB6, LAMB2, LMNA, ENO1, HBG1, TNS1, COL4A5, HSPA9, GLUD1, ECI1, BST2, LDHB, ACTR3B, CFHR5, EHD4, LAMC1, PLEC, HSPA12B, PARVA, GANAB, HSP90AB1, PLS1, LGALS3BP, HSPB1, PDIA6, ACO2, HNRNPH1, PPP1R12A, ARPC1B, ACAT1, ATP5F1D, SEPTIN7, GAPDH, ARHGDIA, ACTB, WDR1, HNRNPA1, ANXA6, ELAVL1, PGK1, SEC22B, ACTBL2, SYNPO, GNB2, S100A8, P4HB, COL6A3, VIM, GOT2, RPLP0, SUCLG2, ATP1A1, HSPD1, C4B, TUBB4B, UBA1, ITGA3, ACTA1, CLU, SLC25A3, ARF6, ILF2, HSPA12A, CLTC, MYH9, COL4A3, STOM, COL18A1, SERPINA1, IQGAP2, EHD3, HNRNPL, NPHS2, LMO7, YWHAG, NNT, C4BPA, PDLIM5, HNRNPC, H1-0, SPTAN1, TLN1, ANXA2, PPIB, RAB1A, ATP1B1, ELANE, APOA1, COL4A1, MACROH2A1, TINAGL1, ACADVL, RAB5C, CALR, C9, CYB5R3, AGRN, MYO1B, CAPZB, HNRNPU, ATP5F1C, LYZ, HBB, HLA-A, HSP90B1, FBN1, GSTP1, BCAM, ECH1, SERPINC1, TSPAN9, SPTBN1, SERPINH1, ITGAV, ANXA1, AMBP, PODXL, GPI, FN1, RRAS, CD81, HLA-B, HNRNPD

Column: 1477-5956-9-47-S2.XLS-B_MALDI-TOFTOF_108-Unnamed_3
Genes (97): NES, LAMA5, RAB1A, HLA-A, COL4A4, ATP5F1B, NPNT, YWHAZ, HSPA9, CTSD, COL4A3, ITGA3, PGK1, GATM, SPTAN1, HSP90B1, COL1A1, SPTBN1, COL4A2, ACTN4, YWHAB, LMNA, ANXA2, GAPDH, GSN, VIM, RRAS, NID2, HSPG2, CALR, SLC25A3, H2BC21, MYH9, HSPA8, AQP1, APCS, VTN, ATP5F1A, GNAI2, FLNA, FN1, ACTB, TUFM, ITGB1, NUCLEOLIN, CAPZA2, ALB, MSN, BCAM, EHD3, TUBB4B, HNRNPA3, PDLIM2, C9, MYO1B, GDI1, ACTA1, MME, TINAGL1, HNRNPF, COL4A1, VWA1, NID1, APOE, ILK, CLTC, MYO1C, PRDX2, HADHA, TLN1, CANX, VCL, CAPZB, ECHS1, AGRN, COL6A3, HBB, SLC25A5, CLU, HNRNPU, NHERF1, HBD, C4A, LAMB2, FBN1, TUBA1C, RAP1B, LGALS1, HSPB1, ACTA2, COL6A2, GSTP1, LAMC1, PODXL, NPHS2, COL6A1, PDIA3

Column: 1477-5956-9-47-S2.XLS-AF2_total_332-Unnamed_2
Genes (306): SUCLG2, BST2, SOD1, ATP1A1, CKAP4, C3, HSP90AA1, EZR, CD81, APOA1, VCL, PLP2, GDI1, C4BPA, YWHAQ, LDHAL6A, ARHGDIB, GNB2, HNRNPM, LAMA2, IQGAP1, YWHAB, MDH2, UBA1, MYH10, COL1A1, SDHA, AMBP, TTR, ACTA2, NNT, COL4A3, ALDOA, HSD17B10, RAB10, TNS3, CD59, DHX15, CA1, LTF, LAMP1, MPO, VIM, VCP, GANAB, EVA1B, YWHAZ, MYO1B, RAB7A, STOM, TGFBI, SYNPO, ELANE, TTLL3, PSMA6, BCAM, ILF2, CALR, LAMA5, ECHS1, C4B, DPP4, CTTN, ACTR3B, LGALS3BP, LPA, ANXA1, NUCLEOLIN, TNC, GNAL, SEPTIN11, HNRNPH1, ARHGDIA, RAP1B, HSPD1, COL6A3, PLS1, CTSZ, PCYOX1, WDR1, ACTB, PDIA6, PGK1, VDAC2, MSN, AQP1, HLA-A, CYB5R3, CFHR5, RAB5C, GSN, PRDX1, TJP1, HSPA12B, ANXA6, ACTBL2, TUFM, ITGA1, HNRNPF, RAB1A, GATM, PLEC, HBB, APOE, LCP1, PPIA, HNRNPR, CAPZB, ACTR2, LIMS1, HLA-DRA, RRAS2, IDH2, SLC25A6, C8B, HSPA12A, HIBADH, HNRNPC, CLDN5, CFL2, HSPG2, VDAC1, LYZ, VAPA, TMOD2, ACAT1, ANXA5, COL6A1, TPP1, HADHA, ATP5F1C, ELAVL1, HNRNPL, HSPB1, NHERF1, PDLIM5, MYO1C, ITGAV, LAMB2, FSCN1, TMEM109, ACAA2, ALB, PSME2, HLA-B, COL18A1, REEP5, PDIA3, C8G, RHOC, S100A8, NES, SLC25A5, AGRN, HNRNPA1, COL4A1, ECI1, LDHB, GNAI2, SERPINC1, DYNC1H1, LGALS1, PPP1R12A, PPIB, TLN1, RHOB, VWA1, HNRNPD, C9, ACTN4, P4HB, SERPINA1, ATP5MG, GNB1, ARF6, TALDO1, EEF1A2, MAL2, HSPA9, HSP90B1, FLNA, GRHPR, MACROH2A1, YWHAG, POSTN, SDF2L1, PTPRO, PRDX3, GLUD1, ECH1, FLOT1, HSPA8, MYL6B, FBN1, EHD4, TUBB4B, LMNA, SERPINH1, ITGB1, NID1, NPNT, ANXA2, AP2A1, PTBP1, HNRNPU, ACO2, XRCC6, RPL18, H2BC13, SPTBN1, LMNB2, CLU, VAMP3, HADHB, TUBB, CAPZA2, GAPDH, PODXL, CTSD, VTN, EMCN, COL6A2, PRDX6, LMO7, TUBB6, TSPAN9, TUBA1B, LAMC1, PRDX2, RAB11B, ACADSB, MYH9, GOT2, RPLP0, LDHA, FGG, ATP5F1A, NDRG1, FN1, RSU1, EEF1A1, ENO1, EHD3, SPTAN1, H1-0, CRB2, COL4A4, ACADVL, FLOT2, ARPC1B, ALDH4A1, ACTA1, H2BC21, SEPTIN7, HIBCH, CANX, ATP5F1D, ENPEP, APCS, GSTP1, HNRNPA3, H1-2, HSP90AB1, COL4A2, PHB2, ALDH6A1, CRYZ, PDLIM2, ATP1B1, ATP5MF, MME, CAPZA1, COL4A5, NPHS2, HNRNPA2B1, TUBA1C, CLTC, SLCO2A1, RRAS, CSRP1, ATP5F1B, PKM, RAB2A, HBD, GPI, PARVA, HBG1, PFN1, ACTN1, PCK2, SLC25A3, TNS1, HSPA5, CDC42, TINAGL1, SEC22B, IQGAP2, FERMT2, ACTR3, S100A9, ILK, RAC2, NID2, C4A, AHNAK, ITGA3
